Paper: PMC10122638
Source: Rummagene, which extracts columns of genes from supplementary tables. Genes are given as human symbols even where the study used another organism, and not in the table's order.

Column: 12035_2023_3253_MOESM1_ESM.docx-3-NAME_position_sense_gene_antisense_gene
Caption: ID: hsa_circ_0000348, and ciRS-7 (circBase ID: hsa_circ_0001946) were ordered with BbsI overhangs (see Table **S1**)  Supplementary file1 (DOCX 61 KB)
Genes (5): ACTB, B2M, GAPDH, PUM1, SF3A1
